Paper: PMC10196687 (part 4 of 4)
Source: Rummagene, which extracts columns of genes from supplementary tables. Genes are given as human symbols even where the study used another organism, and not in the table's order.

Column: supplementary_file_8_ddad009.xlsx-SNPRegNetwork_LTL-regulatedGene
Caption: Click here for additional data file
Genes (850): PPIA, PSMB7, SALL1, EIF4G3, CRYBB3, PTK2B, TBC1D2B, RNF138, CTSH, CAMTA1, CKM, NOL12, NFASC, NEMP2, CTF1, COX5A, CXXC5, SIRPB2, CRHR1, IRGC, CCR5, INPP1, FZD2, NUDT14, ELMO1, GPR4, ICA1L, UNC13A, ZSCAN20, KAT2B, CAST, PLAUR, CD109, SNX1, PILRA, GPX3, ECHDC3, PLEKHG1, TAOK2, GEMIN2, PPARGC1A, RPTN, NCK2, ARHGAP35, IGFBP7, HAVCR2, RBCK1, FHOD1, NKPD1, KCNF1, PRR3, FUT2, DDX41, PDE10A, OPA3, CYP27C1, PRKAR1B, F11R, SLC22A16, TCF12, PIP5K1A, GPM6A, SERPINB1, KLF11, MCFD2, ZSCAN12, CEACAM16, PIM1, PCDH17, CLNK, GRM3, SLC39A11, WLS, COL6A2, HAVCR1, RGPD3, RASIP1, ZNF440, COL12A1, RBSN, MAZ, PTK2, GATAD1, LLGL1, HSD3B7, DCBLD1, TAF11, NMI, CORO2B, TLR4, ZNF689, FDFT1, TOM1L2, ABHD17A, TIFA, ACE, TREM2, PHC3, IFNW1, SRRT, TMEM182, NFIA, ITGB1BP1, RHOH, URI1, TREML1, PUM2, OTOF, SEMA5B, SUZ12, LRRC7, H6PD, TMEM185B, USP50, ORAI3, FGFR4, CCT6B, CRISPLD2, SEMA4F, ECRG4, THADA, FDXR, MAPK9, HINT1, CPLX1, B3GALT1, FGFRL1, DCLK1, CHD9, PAFAH1B1, EFHD1, LBR, PPP1R13L, PRKAG2, CCNE2, RALB, FIGNL1, DCLK3, PLD2, HSPH1, TNS4, MAD2L1BP, TMEM219, ZNF99, RAI14, SMIM14, ZHX3, IL20RB, DAGLB, FAM193B, GBX2, OR1D5, HECTD1, STK4, SEMA6C, CCNL1, ACVR1C, SREBF1, GNPNAT1, MT1F, YWHAE, NSMCE3, UBFD1, TRIM59, ABCF3, PIMREG, TREML2, MORC3, USP10, MYO1B, NDST4, NACAD, NFIX, SMOC1, HEXB, POMK, CLEC18B, SHC3, STOX1, SYNDIG1, TOMM40, PFDN1, XXYLT1, TARDBP, EFCAB5, ZNF609, KCNJ6, LRP2BP, CEL, ZFHX3, ENGASE, CHST6, MECOM, ZFP3, RAPGEF2, PDE1C, UQCRFS1, TMEM178A, NXPH1, SYPL1, SLC9C1, CDX1, ZNF385D, LILRB2, ETHE1, IGFL1, OR3A1, SPAG9, ICA1, CNTNAP2, MSX2, CDK12, RCAN2, APOE, ERCC1, ZMYND12, SPOUT1, CDAN1, CYP4F8, TAS1R2, TP53INP1, IRF2BP2, RIMS1, VASH1, GRIP2, BCL2, PRKD3, PTPRN2, COBL, CCRL2, SFMBT2, CLN5, MEI1, DCHS2, RBFOX3, NLN, TIMD4, C1orf94, PPP1R36, C5orf58, ZNF629, TMEM101, PREP, PDF, RCN2, KANSL1, EML2, QRICH2, OARD1, DEXI, IRF4, IRF2, WNT3, LTF, SMARCA5, FGD2, BLOC1S3, GYPC, WIPI2, RTN4, NDST1, FAM76B, ALDH1B1, GPC2, MTSS2, NEUROD6, SLC5A1, COX11, OTULIN, TRABD2B, COL23A1, CARF, RALBP1, ABCC3, KAZN, TRIB1, PRKCH, MAD1L1, SLTM, MEPCE, LILRB5, BTBD7, SDR42E1, KCNS1, PSMA6, DOC2A, TMEM268, KCNQ2, ETS2, FBRS, PRSS48, MYO15A, SNRPN, PKNOX1, SPDEF, PDIA2, MPHOSPH10, TMEM40, ELOVL7, CLIP2, GLG1, GALNT11, NRCAM, CPM, OXSM, FAM110A, CADM4, LHFPL2, FCAMR, NCF2, SLC25A39, GNPDA2, MYO1G, FGF18, MSRA, TRAPPC12, CASS4, TRIM4, MAPT, HRH2, ZC3H4, ZNF575, KCNMB1, FN3K, C2, LHX3, MCM2, ZNF761, ZC3H12D, USP13, MAFK, MTUS2, FUS, TMEM242, RNF32, ACSL6, KCTD15, ZNF728, ERCC3, NSD1, ADAM17, DCT, PPP2R3A, USP6NL, MAP6D1, RASGEF1B, DYNC1LI1, P4HA2, PSMG1, SFI1, CSF3R, SLC20A2, KLC3, GNGT2, VGLL2, PODN, PPP1R37, SSTR3, LIPC, MITF, ACKR3, DMAC1, ZNF700, MRPS11, TSEN15, CDIPT, EPHX2, AP2S1, RPS27L, TLE4, ASB2, CYSTM1, RAD1, C2CD2, YPEL5, CCR9, KCNMB2, TRAP1, PDE4D, NPTX1, MTUS1, DAPK2, CELA2B, ERCC2, ABCF1, RELB, CD46, PTBP1, NRTN, NHLRC3, PTPRG, NSFL1C, C19orf44, PDGFB, ZNF311, CDC14C, FA2H, ZNF638, LILRA1, GFPT2, INAVA, SLC6A20, EPPK1, LENG9, NT5DC1, CBLC, KIFBP, ASPA, ZC3HAV1, CTSB, H1-0, LRRC37A, SAMD7, RUNX1, BOLA3, GPRC5B, CYP39A1, ZDHHC12, ZNF423, ENDOG, GSAP, CCDC83, CDH16, KRT74, SRC, IL3, ALPP, MYO1C, GABBR2, HAAO, EMILIN3, ADAMTS4, SCN7A, ATPSCKMT, PRR14, DOK3, PYDC1, SLCO3A1, PEMT, SCARA3, ITGA6, PSORS1C2, RAMP3, HIF3A, APH1B, AAR2, PUM1, PGBD1, TTBK2, PPFIA4, ZNF608, ALDOA, BAZ2B, SH3GL2, CTNNA2, DYRK1A, EPHA1, CCM2, AJUBA, TERF2IP, CHRNA2, CYB5B, GRIK3, CAVIN1, CNGB1, CAV1, ZNF652, SLFN11, NRF1, ZDHHC19, PCMTD2, COA6, KIF16B, SASH1, MRPS24, CREB5, CPLX2, OR1E1, CCDC6, CLPTM1, BAZ1B, CA12, FASTKD4, ZSCAN21, CLIC5, ZNF69, GTF2I, BFSP1, ASXL1, MUC22, PVRIG, ABCA1, OAZ2, HIVEP3, CR1L, CR1, EPS15L1, IKZF1, STOX2, EEPD1, FCRLB, ITGA2B, PLCH1, CCDC33, SPATC1, ISYNA1, ADAM33, HIBCH, MYO6, TRPM7, CRABP1, CIT, KRT71, ATXN1L, OXER1, AKAP6, RCC2, SPATA2L, RARRES1, RAC2, LYRM9, NRXN3, CRYGN, TMEM259, EGFR, LUZP1, IRX1, TUBB2A, C19orf25, NYAP1, ZNF227, BLCAP, SPOPL, ROBO2, HP1BP3, SDC1, RASGRP3, PTGIR, DRC3, G6PC3, C22orf23, CD55, INSRR, TOMM34, AUTS2, BCAS1, FERMT2, ADAM29, BEND5, STH, ZBTB7C, SNX31, BBS2, BRK1, MN1, ALKBH5, LYRM4, TM2D3, VWA7, GRIK1, PRSS8, FBLN5, RASGRP4, ZNF565, ADGRE1, PICALM, OPRD1, ZNF878, CARD19, VASP, SHISA6, CNTN2, GAL3ST4, MATK, PRKAR2B, AMD1, ZBTB32, ANGEL1, GCAT, DHRS7B, IAH1, CNN2, KCTD18, SPN, NLK, PLAAT1, GSDMD, SMLR1, RASGRF1, ETF1, QPCT, CEACAM20, GLI2, MAP7, SPPL2C, BLTP3A, SERPINF2, IGIP, B3GAT2, EBLN1, NOVA2, ZMAT4, OGFRL1, EN1, RASGEF1C, ZFYVE1, KAT8, NDUFV2, CTAGE1, RABEP1, TMEM178B, SNX22, AKIRIN2, TMEM158, RHBDD2, ZNRF4, ENAH, SMC6, TNS3, CCDC146, BCAM, FBXL19, AGFG2, CCKAR, PDLIM7, ATPAF2, RBM25, DGKQ, FCMR, NFYC, COG7, MTFR2, TMEM38B, VGLL4, MAF, SLC24A4, STK32B, APP, VAPA, KLHL29, CORO2A, NDUFS7, HCST, SLC7A9, ZNF668, EGLN3, DAPK1, PHACTR3, CDH17, WSB1, FBXO33, FARS2, ANKRD44, GPR160, LDB2, ASNS, CLASRP, C8orf76, WASF3, SPATS2L, MSL2, SLC52A1, MEPE, PSTPIP1, CDH20, IFNAR2, GRID2IP, KYAT1, BLVRA, ANK2, SCAND3, KIAA0513, GRIN2C, DLGAP4, SIRPA, DMRTA2, OR1D4, LRFN2, KCTD13, TTC7B, STMN4, GLIS3, PCGF3, HS3ST5, RPA3, SIM2, FKTN, MISP, MBLAC1, NDUFA11, SERINC5, SYT16, SIGLEC7, KIF21B, STK38, RSU1, GJC3, PRDM7, DGKD, IQCK, EID2, PRKRIP1, FAM171A2, LRRFIP2, TGFBR3, TRPS1, CSMD1, MEAK7, SLC22A4, NCAPG2, PPP1R1C, IL34, CXCR6, DUS3L, CFAP298, HMBOX1, ESRRB, ARL4C, FGF5, CD2AP, PHTF2, ACAN, RNF43, NEFH, REXO1, ZKSCAN1, NTRK3, C1orf116, C1QBP, ATP5PF, SELENOV, ZNF296, ATP8B4, BCAR3, SECTM1, ZDHHC3, ERC2, KIF13A, GGA2, BIN1, GRIP1, PLXNA2, STX4, C4BPB, XCR1, BACH2, DMWD, LYPD5, ZCCHC2, PLEKHN1, G2E3, COL4A1, TMEM265, TNIP1, EVI2B, GPR141, CCDC93, DPP10, JPH3, USP8, CIAO2A, HELZ2, CTU1, ACER2, PLCG2, SCIMP, NRXN1, TTC34, MARK4, ITPR2, SYK, PDCD6IP, LRRC31, SQOR, INO80E, RBFOX1, ADAMTS1, ANKRD9, TOB1, TPM1, USF1, MEGF11, MEIOSIN, RUNX2, MRLN, KCNN4, INPP5D, CCR1, LZTFL1, CMTR1, C9orf152, PDLIM4, LGMN, PDZRN3, PMM2, VWA5B2, NMBR, SIGLEC9, ITFG1, KRT85, SLITRK1, C17orf107, EXOC3L2, STAG1, IL7R, ATG16L1, ARHGAP27, GIPR, PKN3, SIX5, TMEM163, NDUFAF6, CPNE7, KMT2E, FAM209A, LHFPL3, HGSNAT, CHMP1B, ARHGAP45, SHANK3, SUSD3, VWC2, MRPL38, IRF1, SPRED2, RPAIN, PSEN1, BDH1, KCNS3, FOXN2, SLC26A1, RIN3, KNOP1, SNRPC, FAM167A, FAM178B, HIP1R, NECTIN2, RTF2, CYP20A1, TLCD3B, FNIP2, GAP43, BCKDK, PDE7B, SSBP4, DUSP12, NIPSNAP3B, ELAPOR2, POLR2M

Column: supplementary_file_8_ddad009.xlsx-SNPRegNetwork_Hippo-currentTF
Caption: Click here for additional data file
Genes (346): ZBTB7A, EGR1, RAX, THAP1, ZIC3, POU3F3, TAL1, KLF4, MLXIPL, FOXO3, IRF8, HNF1A, CEBPA, SPI1, TFAP2B, NFYB, MYBL2, CEBPG, SOX13, TBR1, POU2F1, SMAD2, PAX1, RXRB, SPDEF, MAX, MYB, EMX1, POU5F1, HOXA5, TBX2, PAX3, POU1F1, TEAD1, FOSB, GBX1, TEAD3, SP2, BATF, BARX1, MITF, ATF4, NR1H2, TFE3, RARA, NFATC3, ELK1, SHOX, HOXB2, ZNF384, ARNT, FLI1, TLX1, LHX6, RREB1, VAX2, RORC, NR4A2, TBXT, HNF4A, FOXP1, IRF7, JUNB, IRF1, HOXB13, E2F6, ERG, FOXC2, KLF13, NFKB2, NEUROD2, PROP1, SMAD4, IRF3, EMX2, GATA6, MEOX2, E2F3, NKX3-2, STAT1, HINFP, TBX5, MNX1, ZBTB7B, MAFF, JUND, E2F1, ONECUT2, PRRX1, KLF5, ETV2, FOXH1, TP63, PKNOX2, TFAP2C, REST, LMX1B, PPARG, HNF4G, CUX2, MSX1, GLI2, SIX1, ELF3, ESR1, PAX9, SMAD3, MAFG, TP53, FOXL1, ETV6, ELK3, SOX9, ETV4, HIC2, FOXP3, MTF1, ZBTB18, TGIF2, RFX3, RUNX3, GATA2, CTCF, MEOX1, PLAG1, NFE2L2, GMEB2, ID4, HSF1, ZNF263, CEBPD, ZIC4, CLOCK, FOXF2, PAX7, FOSL1, TFAP4, TGIF1, RELB, SP1, ETV5, TBX1, HEY2, PBX3, MEIS2, GLIS1, POU5F1B, MAF, POU3F1, AR, NFIL3, REL, HSF4, SPIB, SOX4, MEIS1, ELF5, NR2C2, NFIA, OLIG2, ZEB1, CREB1, HNF1B, RBPJ, IRF9, FOXA1, SCRT1, PAX4, EN1, EVX1, IRF5, CUX1, ZBTB33, IRF4, VSX1, TWIST1, ZNF143, MEF2C, ELF4, GCM1, TFCP2, VDR, POU4F2, TCF7L2, POU4F3, YY1, CDX2, USF2, RFX5, NRL, SNAI2, ATF7, SOX15, HIF1A, PRDM1, ETV1, PPARA, PROX1, EHF, TFEC, POU6F2, FOXB1, STAT3, NHLH1, INSM1, SREBF1, NFYA, EWSR1, ALX3, NRF1, HOXB3, NKX3-1, NR2F2, HOXC11, GSC2, PITX3, EGR2, MGA, NFKB1, FOXG1, BATF3, SOX10, MLX, TCF7L1, ETS1, RXRG, STAT2, POU4F1, DLX6, NEUROG2, NR4A1, BACH2, ZNF410, LEF1, NKX2-8, MNT, HLF, GATA1, HOXD13, GATA3, GBX2, MXI1, RFX2, MAFK, MYBL1, ONECUT1, NFE2, NR2F1, TEAD4, NR3C2, FOXD1, MYC, FOS, ESRRA, SP3, HOXD12, SRY, ZNF282, HOXC13, NFIC, POU3F4, CENPB, POU3F2, HOXA10, RUNX2, SRF, TFDP1, MSX2, PHOX2A, RUNX1, PKNOX1, DBP, NFIX, ETV3, CREB3L1, MEF2A, GABPA, JUN, NKX6-1, YY2, ESRRB, POU2F2, HSF2, HMBOX1, EN2, ESR2, FOSL2, SREBF2, POU6F1, HOXD11, RXRA, NEUROD1, MYF6, HOXC10, CEBPE, E2F2, NR1H4, CDX1, MZF1, FOXO4, HEY1, ELK4, IRF2, FOXD2, RFX4, NR3C1, TEF, TBX4, ZIC1, HOXA2, MYCN, LHX2, SOX21, FEV, TP73, VENTX, RELA, E2F8, EGR3, SP4, TFAP2A, ZBTB7C, MSC, CEBPB, FOXC1, TBX19, CREB3, GCM2, HESX1, ELF1, FOXI1, PBX1, EGR4, TBX21, PAX5, ZBED1, SIX2, BHLHE41, BHLHE40, TFEB, E2F4, GRHL2, RORA, MEF2B, PDX1, MEF2D

Column: supplementary_file_8_ddad009.xlsx-SNPRegNetwork_DLPFC-currentTF
Caption: Click here for additional data file
Genes (374): SIX5, ZNF219, TBX4, HOXA6, IRX3, USF2, ZNF740, TBX20, POU4F1, NKX6-3, DLX3, VENTX, AR, ENO1, CDX1, PLAGL1, TBX15, PITX1, SMARCC2, LHX3, MYF6, TP63, HMX3, NR2C1, CDX2, SOX15, MEIS1, CTCF, HOXC6, CTCFL, HOXB2, GLI2, GATA4, SOX18, HOXA9, NKX3-2, VDR, FOXJ2, DUXA, HLTF, STAT1, SOX8, NR3C2, SOX14, ZBTB6, NR5A1, GCM1, HOXB1, NR2F6, STAT2, PATZ1, TFAP2D, ETS2, TFAP2A, HSF1, FOSL1, MYB, TBXT, TEF, EVX2, UNCX, HOXC10, ESX1, HOXA7, LHX8, IRF3, HNF4G, ELF1, FIGLA, ZSCAN16, NFIA, SOX2, FOXP3, RUNX3, IRX4, NOBOX, TEAD1, STAT5B, RARB, HOXD9, EOMES, FOXI1, POU3F3, OTX2, NKX2-8, E2F3, FLI1, E2F7, TCF21, FOXA3, SNAI1, PRDM4, FOXO1, NFATC1, DMBX1, CREB3L2, PITX3, SPIB, NKX3-1, FOXO6, PAX2, HOXB8, PHOX2B, NFIX, HOXA13, EN2, NFE2, PHOX2A, SREBF1, NFIL3, TCF7, GATA5, TOPORS, CEBPE, MAFA, PAX9, PTF1A, CREB3, NR6A1, TFAP2B, SOX11, ESR2, PKNOX1, FOXD3, TFAP2E, VSX2, HOXD13, KLF5, PURA, HOXA2, ZNF281, GMEB2, EP300, HEY1, REL, TAL1, GABPA, ZSCAN4, RARG, SP1, GATA2, NFKB2, BATF, PDX1, PKNOX2, ELF5, NKX2-3, MAFK, FOXA2, BACH1, POU5F1B, ATF4, NR3C1, LBX2, MECOM, HOXA11, GSC, EBF1, HOXD8, ESRRA, TGIF2, HNF4A, HINFP, SMAD2, SRY, TP53, YBX1, STAT3, ISX, BARX1, RXRA, E2F8, NFE2L2, HOXB9, MYOG, KLF3, NR1H4, SP2, USF1, E2F1, TLX1, SPI1, IRF8, TBX2, E4F1, BHLHE41, THRA, NHLH1, FOXA1, CEBPG, ESRRG, BACH2, STAT5A, ALX1, NR1I2, SMAD3, RREB1, PPARA, THRB, NR1H2, TBR1, HOXB6, OTP, ESRRB, TCF4, FOXM1, ATF5, E2F4, HOXC13, FEV, SP8, MAFG, MAFB, ARID5B, NRL, MEIS3, HMGA2, TCF12, POU2F1, LHX5, KLF7, ARNT, WT1, NR5A2, HOXB13, POU3F2, HOXC11, POU4F3, LHX4, GATA3, MXI1, GFI1, TFAP2C, FOXO4, NFE2L1, SOX4, SP3, FOXO3, NKX2-1, MAX, SOX10, AIRE, BCL6B, BARHL1, PPARD, LHX9, ONECUT2, NFATC3, IRF2, EVX1, HOXD12, NFKB1, ERF, TFE3, BPTF, ARNT2, HIC2, PGR, EN1, NKX2-4, NR0B1, MEF2C, YY1, RUNX2, ZNF410, HESX1, NFYC, SREBF2, HAND1, FOXG1, NKX6-1, HOXC8, INSM1, MEF2A, SOX9, FUBP1, HOXA5, GFI1B, KLF8, HMX2, ELK1, FOXC1, RFX7, SMARCC1, SPIC, ZNF524, EHF, MLXIPL, PAX5, HEY2, SPZ1, NFYA, MYOD1, SPDEF, ZNF143, NR2E1, CREB3L1, MEOX2, CUX1, TFCP2, PLAG1, ESR1, BARHL2, IRX2, ELK3, ZEB1, FOXC2, POU4F2, NFATC2, TBX5, ONECUT3, GSC2, PAX1, HOXB4, RORC, HOXB7, POU1F1, ZNF423, PAX4, HOXD10, KLF1, ZBTB7A, MZF1, IRF5, FOXB1, HOXD3, FOXL1, MBD2, HNF1A, KLF15, NEUROD1, FOXD2, GATA6, ZNF350, GATA1, POU2F3, RELB, STAT4, MAZ, RXRG, FOXJ3, IKZF1, NR2C2, NFIB, ZNF75A, MEOX1, HOXD11, ALX3, GCM2, HOXA1, ZNF263, DPRX, IRX5, HOXC9, LMO2, RFX5, JUN, MYC, RUNX1, NR2F1, TP73, PITX2, MYBL2, TBX21, TBP, SRF, ALX4, HOXA3, IRF9, PRDM1, NKX2-6, ELF3, SOX1, HIVEP1

Column: supplementary_file_8_ddad009.xlsx-SNPRegNetwork_DLPFC-regulatedGene
Caption: Click here for additional data file
Genes (191): SRRM3, SPTBN4, PLEKHO1, RAB26, CTSD, PYCR2, DGAT1, BRWD1, NME4, PTPRB, GPR137C, DENND4C, CCSER1, NFKBID, ZNF596, MARK4, HORMAD1, KLHL26, GSTP1, PIGK, CEACAM1, ALG8, FXYD1, FES, MVB12A, SLC16A8, CD4, MT1X, SLPI, TICAM1, CNFN, DUS3L, EED, BLOC1S3, NAGLU, TACSTD2, FYCO1, SSR3, IPO8, TXNDC16, HSF1, KIRREL2, OTUD3, CCRL2, MKLN1, APLP1, USP48, MEGF8, CAMSAP2, ZBTB44, SHMT1, LTBP4, IMP4, HAX1, C17orf107, APOC2, SPATA20, CEACAM8, SLC11A2, OGFOD2, ACAP3, SPATS2L, MICAL2, POU6F2, ZFP90, PI3, PIANP, SAR1A, SLC35E4, DDX59, LRRC42, AK5, MINK1, ABCA3, IVD, TIPARP, TRAPPC6A, INPP5K, SDF4, ITGB3, SNX19, TMEM145, UBASH3B, NKPD1, SRP9, SLC47A1, EPHX1, COPS7A, ARL6IP4, SF3B2, FAM153A, TBX6, ERCC2, RELB, CCR1, MDH2, MCFD2, CCR5, PRR19, GAB2, RASGRP3, PSMF1, ZZZ3, SH3GL1, KLC3, MYCBPAP, GEMIN7, GP1BA, DUSP18, PLIN3, NDUFV1, EPN3, LEMD2, FXYD7, TMTC1, APOC4, CARHSP1, EHD2, NME1-NME2, NPEPPS, SHKBP1, ARPC2, PACS1, MYL4, CXCR6, HCST, SLC25A11, SHE, RNF135, BLID, PAFAH1B3, NQO2, CLPTM1, LPIN3, ABCB9, IFT25, FURIN, ALDH3A2, MMRN1, CLASRP, MZT2B, ENSA, SCAP, PICK1, RNF6, PPP1R37, CACNA1H, PSG1, ATP6V0A1, FABP3, LIPE, FGD4, CES4A, NKAIN1, USP33, PRSS16, RNF167, CRTC1, PGAM1, BLVRB, SLAMF7, GTPBP3, VPS41, TCF3, SRRT, LBR, PTPN11, GLIS3, LGI4, EXOSC1, HDAC2, COASY, CRIP3, VMA22, HSPA8, FGGY, PPFIA4, NME1, ADAP2, PRDX1, FXYD5, CES2, CLSTN1, CHAF1A, HS3ST5, PLB1, MT1G, TMEM63A, ENAH, TYROBP, CREB3L1

Column: supplementary_file_7_ddad009.xlsx-ADCovNeuro_Genes-gene; supplementary_file_7_ddad009.xlsx-Endothelial_AD-Covid_GeneData-geneName; supplementary_file_7_ddad009.xlsx-Neuron_AD-Covid_GeneExpressData-geneName; supplementary_file_7_ddad009.xlsx-Microglia_AD-Covid_GeneData-geneName; supplementary_file_7_ddad009.xlsx-Astrocyte_AD-Covid_GeneData-geneName
Caption: Click here for additional data file
Genes (35): TTC39C, MPP1, ARF5, LIMD2, GPI, AP1S2, GNG10, PLEK, FCGR2A, STAT5B, LILRA2, CD180, BOLA3, ANXA11, PHF11, RPS13, EMP3, COX7C, ATM, SPI1, RPS3, TM9SF4, MYLIP, DOK1, DUSP22, MTSS1, ANP32B, HCST, RPS7, BCL6, ACTG1, SF3B1, LILRA6, LYAR, CD82

Column: supplementary_file_7_ddad009.xlsx-AMP-AD_Genes-gene
Caption: Click here for additional data file
Genes (596): PPP1CC, DAXX, ZWINT, RRM2B, COX6B1, PACSIN1, MTMR10, STX6, NR1H3, EZR, S100A9, SPTB, AKR1D1, BDH2, PRDX6, DOCK2, PIK3CA, MRPS15, TICAM1, PDHA1, FGF14, CERCAM, BIN1, LYL1, ERBB4, FA2H, NR5A2, CAMKK2, NYAP1, GABRA4, TARDBP, SLC25A45, KAT2B, CSF1R, PAX6, TUBB3, C4A, OPALIN, KCNQ5, GPNMB, ACTN1, MDK, TREML1, OLFML3, MRPL39, FBXW7, SLITRK4, GPC5, MRPL44, RAPGEF2, KCNIP1, RTN3, HECW2, SLC5A3, ATP6V1B2, OLFM3, HSPA2, GSTK1, YAP1, SLIT1, NFS1, MDH1, TIMP3, SCN7A, YIF1B, RXRA, NNT, MRPL43, KPNB1, CTLA4, RAB27B, PGLS, DOCK3, SYT1, CD44, DNM2, DLD, DCN, SULT2A1, DIRAS1, SLC30A3, MAF1, BLOC1S1, ATP6V0D1, ATP6V0A1, DND1, SLCO1A2, CNTNAP2, DHTKD1, RPS6KA2, LAG3, DBT, MAP1B, LAPTM5, ROBO1, CXCL10, TAGLN3, PRDX1, SULT1A3, NPM3, PLCG2, SYN2, PAFAH1B3, SCN9A, IFIH1, PTPRC, ZNF536, PSAP, DESI1, ANO6, CYP27A1, DBI, DOC2A, MFF, MRPS22, TMBIM1, GDNF, TLR5, N4BP3, LACTB, PTPRZ1, AP3D1, SPOCK1, RUFY3, SIPA1, GPR84, IL23R, CD33, ITPK1, WDFY4, MRPL57, TLR2, FAN1, IFITM2, NDUFV1, NDUFA11, PGM5, NR3C1, ST8SIA3, CELF1, DNAJC6, SPCS1, SREBF2, ELAVL2, MAP4, LAMA4, SLC25A19, FERMT3, SPATA22, HSPB2, JMJD6, FCGR1A, VCAN, KIDINS220, DLGAP2, CNKSR2, CYP3A43, GABARAPL1, CDYL, AP2A1, KLF15, SDR9C7, APOE, VGF, SCN2A, COL25A1, SPOCK2, SIGLEC9, DCTN1, KHDRBS2, GMPR, SDC4, LRRC8D, CDCA7, ITPR1, PRPF31, SRR, GDAP1, PPP1R7, GPI, AKT1, CHST11, ATCAY, SASH1, RTN1, GDF10, STXBP5L, CLIC1, OLFM1, BCL2, NUAK2, STARD10, MAPK9, HNRNPU, ETFA, GABRG2, CFH, CISD1, IDH2, MOG, NHSL1, SLC1A2, NDUFS7, DAAM2, BCAS1, KCNJ3, NR1H4, CSMD1, SIGLEC8, KCNC2, WDR1, KDM3B, FAM107A, SLIT3, FKBP5, MRPL46, GFAP, AIFM1, DHRS11, MEF2C, CDH22, BSN, TMPO, SLC4A10, PLXNA1, ZBTB16, DYNC1I1, MRPL49, CFI, TLN1, SNAP91, TREM2, NFKBIA, GBP2, CX3CL1, ARHGEF2, IMMT, ELAVL4, MSN, QPRT, NSF, NLRC5, DPY30, MRPL40, ATP2B1, CAPN2, PLCB1, AK1, ERBB3, GAD1, UNC119B, PFKP, ATP2A2, TGFBR2, PRKAR2B, PLCD1, SMAD4, SRSF2, MS4A6A, IGF1, C1QTNF4, LMNA, SYK, KCNK4, ITGB2, DLG2, ICA1, STAU1, SREBF1, CSRP1, AADAT, DTNA, CTHRC1, MRPL14, SGIP1, PSPH, UNC5C, SH3GLB2, RIN3, MT-ND3, MRPL30, GPC2, CARHSP1, FIBP, S100A4, NEFL, SYP, NTN1, ANXA5, NMNAT2, ABI3, NR1H2, P2RY13, PAPOLA, PADI2, TNFRSF1A, WDR7, LDB2, MYO1D, CX3CR1, VIM, GRIA2, CSF1, SMOC1, RAB21, CYFIP2, NDUFS2, CACNB4, RAB3A, ANXA2, ATP1A3, MRPS23, SGPL1, VTN, IL10, FSCN3, SNCA, NONO, RIMS2, SCN8A, AHNAK, ALK, DHX58, PLIN4, PREPL, NDUFA9, VCP, DNM1, SLC8A2, EFNA1, MARK4, MYRF, CADPS, TMEFF2, FGF2, SV2B, CYBA, KIF13B, FGF12, MBD3, CRHR1, PLEKHA1, ICA1L, CCT6B, FOXO1, PTN, DCLK1, TTBK2, BDNF, APOC1, NDUFA13, IRS1, HTRA1, AK4, ESRRG, MRPL11, NEUROD6, GNB5, SYNPO, SLC25A11, RABEP2, CDK18, PGM2L1, MRPL17, DLGAP1, PLP1, NFKBIZ, LIMS1, SPOCK3, LPIN1, PARP9, TIMM13, MDH2, NXPH1, BAG4, FAM111A, UGT8, INPPL1, FRMPD4, SNX32, SLIT2, GJA1, SULT4A1, LYVE1, PIK3CB, EFNA5, UQCRC1, DOCK1, RENBP, DCAF12, MRPL16, RPH3A, PTPRR, TTYH2, CTSH, MRPS16, TUFM, CHCHD3, INPP5D, SGPP1, ATP2B2, SDHA, PLD4, GRIN2A, ADAMTS4, SPG7, HDAC1, ATP6V1A, TPST1, IL6ST, SERPINA3, PAK1, FADS1, DDX1, SCARA3, PDHB, NRN1, SLC2A8, ASPM, HEBP2, ATP6V1E1, NUPR1, GABRA1, CR1, PICALM, ARHGAP26, SPI1, FLT1, CBL, MOBP, CNN3, AP2B1, DOCK4, MAP7, PLEC, HSPB1, FCER1G, WNT10B, KIAA1549L, PPP1R18, DPYSL3, NRXN3, ABCA7, DMXL2, RABEP1, MAP2, S100A11, KCND3, ACO2, MS4A2, GPC6, DAP3, PLXNB1, EPHA5, UNC13A, RRM1, DPP6, GAPDH, MRPL50, SPON1, DAG1, DTX3L, S100A8, GABRB2, EPB41L3, GDA, ACE, MRPL1, LPP, ACSL1, CYP19A1, LILRB1, MRPS2, MRPL53, TYROBP, GBP1, S1PR1, CIRBP, S100A6, SP1, MRPL48, TLR4, NDUFS1, OXR1, SYN1, HNRNPM, HABP4, SLC22A23, ERC2, SYT12, ANKS1B, MANF, NDUFA10, COX5B, EPHA1, ATP6V1H, DYNC2LI1, P2RY12, FRAT2, LRPPRC, PPP3CA, FRZB, CS, NRG1, SIGLEC1, SCG3, GSN, DPP10, ATP1B1, GBP3, PPARA, TGFB1, RET, PLLP, TRPC3, STAT3, ENC1, PNMA2, HS3ST5, NBAS, ANP32B, TRIOBP, FBXL16, EPHX2, UBE2T, SNTB1, STX1A, GPR37, ACTN2, DDAH2, SEMA3F, TMX3, ENO1, SPTLC3, HOMER1, LRP1, PTTG1IP, CHADL, GCKR, SYT13, NGFR, SYNGR4, PREX1, REST, CLU, MAPK1, COL1A2, APOD, CETP, INSR, MS4A4A, KALRN, DLG4, RREB1, MRPS18B, DNM3, IQGAP1, TLR1, MRPL15, SERPINI1, FADS2, PHGDH, ADAM9, RTN4, DHCR24, ITIH2, COL11A1, TESPA1, STX4, IGFBP5, BAIAP2, CPLX1, GPM6B, IGF1R, SFRP1, TMEM184B, PLEKHH1, SNAP25, NTN3, UNC79, SENP1, LNX1, CRH, MMP17, SLC38A2, SYNGAP1, TMEM229B, MRPL37, ECE1, IL10RA, AP3B2, CNP, MGST3, MRPL12, VSNL1, PDCD1

Column: supplementary_file_7_ddad009.xlsx-Endothelial_AMP-AD_GeneData-geneName; supplementary_file_7_ddad009.xlsx-Neuron_AMP-AD_GeneExpressData-geneName; supplementary_file_7_ddad009.xlsx-Microglia_AMP-AD_GeneData-geneName; supplementary_file_7_ddad009.xlsx-Astrocyte_AMP-AD_GeneData-geneName
Caption: Click here for additional data file
Genes (597): SERPINI1, FA2H, EFNA1, LNX1, BCAS1, MRPS16, ANKS1B, CYBA, DLGAP1, PREX1, PARP9, MDH2, IGF1R, NSF, GJA1, ERBB3, TTYH2, MRPL39, LIMS1, SMOC1, CNKSR2, SEMA3F, CXCL10, SDHA, SNCA, PPARA, RREB1, ATP2B1, NEUROD6, LPP, GPR84, AIFM1, SPG7, SP1, CFI, HEBP2, SCARA3, YIF1B, TMEFF2, BSN, ITPR1, TLR4, CHCHD3, TESPA1, ACE, MFF, NDUFS1, STAT3, INSR, SLC22A23, CDH22, RRM2B, MRPL11, PLIN4, PSAP, MAP7, AKR1D1, HNRNPM, TLR2, RET, DAG1, FSCN3, ICA1L, VSNL1, IDH2, RPS6KA2, CBL, MRPS22, KCNQ5, DLG4, DIRAS1, FBXL16, NDUFS2, HABP4, MRPL1, ATP1A3, TUFM, GRIN2A, LRPPRC, HSPB1, GMPR, ITIH2, CTLA4, VGF, GAPDH, IRS1, PDCD1, SH3GLB2, BLOC1S1, DOC2A, PLP1, PDHB, ACTN2, MS4A2, PRKAR2B, KDM3B, DCAF12, CIRBP, NDUFA13, DTNA, SREBF1, VCP, NR1H3, MRPL12, LDB2, CYP19A1, CS, PLD4, FERMT3, SCG3, VTN, ATP2B2, DCN, MRPL50, QPRT, SCN8A, MRPL43, KAT2B, MAPK9, ALK, AP2B1, APOD, EPHA1, SENP1, NMNAT2, KCND3, NLRC5, GDA, TPST1, TGFBR2, PGM2L1, IFITM2, PSPH, GPC2, SYT13, CRHR1, PPP3CA, TGFB1, PLCB1, ROBO1, ADAMTS4, UNC119B, MAPK1, BAG4, IQGAP1, RABEP1, ERBB4, GABRB2, DPP6, RAB3A, SULT2A1, MRPL15, AP3D1, PTTG1IP, AK4, GPNMB, NR5A2, DYNC2LI1, PTPRR, S100A9, NEFL, MRPL44, MOBP, IL10, PICALM, SIPA1, RAPGEF2, AP2A1, MRPL49, IGFBP5, ANXA2, NR3C1, PIK3CB, ESRRG, TNFRSF1A, DAAM2, LRRC8D, ETFA, SIGLEC9, NPM3, ARHGAP26, GBP1, PGLS, HTRA1, SCN9A, MARK4, COL25A1, PAPOLA, STX1A, SLC25A19, GBP2, YAP1, P2RY12, PLCG2, MAP2, CELF1, RUFY3, DCTN1, CHST11, DESI1, GABRG2, ANO6, SIGLEC8, DND1, MRPL30, APOE, TMPO, HECW2, PTN, FRMPD4, NDUFV1, DHCR24, MYRF, SLC25A11, FCER1G, PLXNB1, SRSF2, VCAN, SLC1A2, SLIT2, NBAS, FRAT2, GPC6, DMXL2, CYFIP2, ASPM, ATP6V0D1, TLR1, MAP1B, PIK3CA, CR1, SPOCK3, RTN1, HSPA2, MT-ND3, RIMS2, FADS2, DTX3L, MDK, PLCD1, NNT, SDR9C7, JMJD6, IMMT, DBI, DOCK2, SLC25A45, DDX1, TTBK2, ANP32B, CX3CL1, AHNAK, SIGLEC1, ECE1, SLC4A10, CARHSP1, SFRP1, DLD, PAK1, RABEP2, NTN1, SLITRK4, CNN3, MRPS23, INPP5D, DHRS11, DNAJC6, FCGR1A, PLXNA1, FAM107A, GSN, RXRA, SGIP1, DBT, PRPF31, TRPC3, PTPRZ1, NDUFA11, DLGAP2, KIF13B, DPYSL3, CPLX1, ELAVL2, ZWINT, NRG1, SYNPO, ATP6V1H, SPI1, DOCK3, STXBP5L, IL10RA, WDR1, SGPL1, GAD1, MDH1, IGF1, ST8SIA3, FGF12, CETP, FGF2, DPY30, CNTNAP2, REST, SYT1, FAM111A, DYNC1I1, KCNJ3, PPP1R18, CDCA7, GABARAPL1, SLC5A3, SPON1, NUAK2, PPP1R7, GRIA2, GSTK1, OLFML3, NDUFA9, SPATA22, PRDX1, ACO2, DNM3, RENBP, GPR37, DDAH2, MAF1, OXR1, MANF, PTPRC, LAPTM5, NRN1, SCN2A, SLCO1A2, GPC5, HS3ST5, CSF1R, SASH1, KLF15, GABRA4, COX6B1, CRH, CDK18, SNAP25, C1QTNF4, DAP3, P2RY13, CCT6B, SPOCK2, PREPL, CSRP1, WDR7, TMEM229B, DNM1, IL23R, GFAP, HNRNPU, IL6ST, TICAM1, STX4, ATP1B1, KCNIP1, DHX58, MRPS2, DCLK1, MS4A6A, MTMR10, ERC2, C4A, SLC30A3, ZNF536, SYNGR4, PLEKHH1, SREBF2, SNX32, CD33, SNTB1, ADAM9, KCNK4, OLFM1, S100A4, DPP10, NUPR1, BCL2, MRPL40, BAIAP2, GPM6B, TARDBP, CDYL, ACSL1, NYAP1, ITPK1, RAB21, MRPL14, ENO1, MRPS15, AKT1, KHDRBS2, S1PR1, MRPL48, SCN7A, CISD1, OLFM3, LMNA, S100A8, SLC8A2, NONO, ITGB2, HOMER1, IFIH1, SPTB, MBD3, TLN1, UNC79, SLIT1, LILRB1, MAP4, S100A11, EPB41L3, EFNA5, ANXA5, VIM, FLT1, CLIC1, FBXW7, SPOCK1, RTN3, NTN3, PACSIN1, COL1A2, NFS1, GDAP1, RIN3, ATP6V1B2, CHADL, UGT8, RTN4, ABCA7, APOC1, FRZB, SYP, HSPB2, KPNB1, MRPL53, S100A6, MYO1D, KCNC2, TRIOBP, DNM2, PADI2, BDH2, PHGDH, FOXO1, STAU1, CD44, FGF14, CSMD1, AK1, CTHRC1, MRPL57, MRPL17, PLEKHA1, PLEC, CNP, NDUFS7, RAB27B, PPP1CC, CACNB4, SYN1, PGM5, MOG, TREML1, UQCRC1, UBE2T, SYN2, LYVE1, ATP6V0A1, ACTN1, ATP2A2, SNAP91, SYT12, GCKR, ICA1, PAX6, TUBB3, TREM2, SMAD4, STARD10, TAGLN3, SLC2A8, ATP6V1A, KIAA1549L, HDAC1, NDUFA10, ELAVL4, PLLP, GNB5, LRP1, ENC1, GDNF, NFKBIA, MRPL46, PAFAH1B3, MS4A4A, FIBP, LAG3, KALRN, GABRA1, BIN1, NHSL1, FADS1, MGST3, RPH3A, EZR, SIGLEC14, SPCS1, LAMA4, WNT10B, FKBP5, COX5B, GPI, PRDX6, CYP27A1, MRPL16, NR1H2, SGPP1, MMP17, AADAT, KIDINS220, TMEM184B, CFH, RRM1, MRPS18B, NR1H4, CLU, NFKBIZ, NXPH1, N4BP3, LPIN1, CAPN2, CTSH, EPHX2, ATP6V1E1, TMBIM1, NGFR, CX3CR1, SDC4, DOCK4, CERCAM, SRR, LYL1, OPALIN, TLR5, WDFY4, GDF10, DHTKD1, STX6, ATCAY, PFKP, TIMP3, EPHA5, UNC5C, ZBTB16, CYP3A43, LACTB, SYK, INPPL1, CAMKK2, ARHGEF2, ABI3, SULT4A1, SPTLC3, NRXN3, SERPINA3, CADPS, CSF1, FAN1, GBP3, MSN, DOCK1, AP3B2, SYNGAP1, MEF2C, TYROBP, SULT1A3, PDHA1, DLG2, TIMM13, TMX3, SV2B, COL11A1, SLC38A2, MRPL37, BDNF, PNMA2, DAXX, UNC13A, SLIT3

Column: supplementary_file_1_ddad009.xlsx-TFtoModule-TF
Caption: Click here for additional data file
Genes (328): SPI1, NEUROG1, PLAGL2, LHX3, HOXB3, TBX5, ZNF747, ZNF107, TBX6, ZNF783, GLI1, PAX4, PPARD, PRDM1, SATB2, SP110, YY2, HOXC11, FEV, BAZ2B, AKAP8L, MZF1, MNX1, GMEB2, HNF4A, CIC, EMX1, TFEB, ELF4, NACC2, FOXJ3, EBF2, RBPJ, NR6A1, USF2, ZNF586, ZNF529, ZNF75D, NFYB, PRRX2, HLF, ZNF415, FOXP1, ATF2, TRPS1, BATF, ZNF611, DLX4, ZBTB20, TCF12, HOXB5, CREB3L1, ZBTB18, ZNF629, ZNF467, PAX8, KDM2A, ZNF500, RELB, CGGBP1, ZNF514, EWSR1, VEZF1, ZNF671, ZNF8, FOXH1, ZNF286A, CARF, ZNF33B, RARG, MBD1, EEA1, TFDP3, KLF15, MLXIPL, HAND1, ZNF688, ZNF226, MECOM, ZBTB6, SP4, RUNX1, GLI3, ZNF548, ZNF200, ZNF24, MYT1, PRDM14, IRF7, FOSL1, PHF21A, SPEN, DR1, TRAFD1, SOX21, HBP1, MXD4, ZBTB10, SPIB, POU2F2, ZFHX4, POGK, ZNF205, ONECUT1, CENPX, FOXP3, ZHX2, TEAD4, NR1I2, ZKSCAN3, NFATC1, LMX1B, GCM1, THAP9, KMT2A, ASH1L, OVOL3, ZNF175, ANKZF1, ZNF717, NR1D1, MITF, ELK1, THYN1, GFI1, ZSCAN32, ZNF282, CREBZF, E2F1, MYT1L, LYL1, KLF7, HOXB1, CREB3L2, ZNF674, ZNF384, SNAPC2, TFAP4, ZNF37A, NEUROD1, ZBTB7B, MEF2B, ZNF202, CAMTA1, SOX15, JRK, SNAI1, TCF7, MEF2D, ZNF711, TSHZ2, GBX1, ZNF354A, IKZF1, ZNF45, HOXB2, NFE2L1, DRAP1, NFKB1, ZNF160, CBX2, ZBTB33, ESRRA, HIVEP2, TBX19, TCF7L1, ETV7, ZNF787, ZNF79, NKX3-1, FOXC2, ALX1, CEBPG, ZNF264, MXI1, FOXO3, ESRRG, POU6F1, ZNF20, ZNF574, ZNF444, ZNF93, FEZF2, ATF7, RXRA, ZNF692, RREB1, CSRNP2, VDR, TBX2, ZNF197, ZNF337, ZNF22, ESR1, BAZ2A, DZIP1, RORC, ZFHX2, TBPL1, RFX7, ZNF589, HNF1B, STAT6, ZBTB11, TFCP2L1, HMX1, ZIM2, ZNF507, MTERF3, CXXC1, IRF5, SMAD2, RBCK1, MYOD1, ZBTB40, HOXD9, BCL11A, ZNF302, FOXG1, ZFPM2, NFATC4, SHOX, NRL, SREBF1, ETV4, IRF6, HOXC13, PRDM5, ZNF408, FOXO4, POU2F1, GLIS1, ZNF721, SOX10, RARB, PRDM8, ZNF335, YBX2, IRF2, ZNF331, TFDP1, HMG20A, ZBTB43, E2F4, NFYC, TFAP2B, ARID5A, PRMT3, RUNX2, ZXDC, TET3, ZNF778, KDM5B, PHF20, CUX1, ST18, KLF3, ARID3B, RARA, ZNF652, SCMH1, VSX1, ZNF556, MYBL1, ZBTB44, PAX1, HSF2, TCF20, ZBTB39, REXO4, NCOA3, MYOG, ZNF669, ONECUT2, ZNF365, ZNF592, MEOX2, FOXC1, ATMIN, RELA, HIVEP3, ZNF7, EGR3, SIM2, HOXC10, PEG3, ZNF267, ZNF614, NR2F6, CDX4, SRCAP, MYRF, ZNF646, BNC2, ZBTB5, PROP1, HSF4, ASCL3, TERF1, ZNF76, GATA1, TERF2, TFAP2A, ZNF609, CDX2, MXD3, CENPB, SMYD3, ASCL2, CENPA, GTF2B, FOXO1, RAX, NR3C2, SPDEF, ELF3, FOXJ2, ZNF212, PAX6, GATA2, BACH2, TP63, GATAD2A, CDX1, HOXA9, FOXI1, NFIA, IRF4
